Paper: PMC8261504 (part 5 of 183)
Source: Rummagene, which extracts columns of genes from supplementary tables. Genes are given as human symbols even where the study used another organism, and not in the table's order.

Column: ADVS-8-2101458-s008.xlsx-S_Table_8_2_TCGA_cell_death-Unnamed_267
Caption: Supporting Table 8.2  Click here for additional data file
Genes (19): AHRR, CAPZA2, CGRRF1, CHRNE, EIF4G3, EXTL2, GCH1, GH2, MAP3K5, MGLL, MTNAP1, NOMO1, PDPK1, SAMHD1, SRGAP3, STXBP5, TBXA2R, TSR1, VPS16

Column: ADVS-8-2101458-s008.xlsx-S_Table_8_2_TCGA_cell_death-Unnamed_268
Caption: Supporting Table 8.2  Click here for additional data file
Genes (19): ADM, ANGPT1, ARHGEF1, C19orf25, CASP1, EPDR1, ERAP1, GHR, MAP6, MR1, NMRK1, PDLIM1, PIGC, RB1CC1, RIPK2, RMND1, SNX6, SYNPO2L, ZBED1

Column: ADVS-8-2101458-s008.xlsx-S_Table_8_2_TCGA_cell_death-Unnamed_269
Caption: Supporting Table 8.2  Click here for additional data file
Genes (19): AGTPBP1, CASP2, CASP4, CCSER2, FZD1, KIF17, LAT, MEF2D, MVP, P3H1, PDIA4, PIK3CA, PMAIP1, PTCD2, SERPING1, SLC35E4, SOCS2, SRPK2, TAX1BP1

Column: ADVS-8-2101458-s008.xlsx-S_Table_8_2_TCGA_cell_death-Unnamed_270
Caption: Supporting Table 8.2  Click here for additional data file
Genes (19): ADGRL4, BCKDHB, CASP4, CRTC3, IFIT3, KLHL20, MXRA8, NECTIN2, NOPCHAP1, PFN2, PIK3CB, PPP2R5B, PRKD2, PTH2R, SQSTM1, STEAP1, TRIP4, TRPM1, TTLL4

Column: ADVS-8-2101458-s008.xlsx-S_Table_8_2_TCGA_cell_death-Unnamed_271
Caption: Supporting Table 8.2  Click here for additional data file
Genes (19): ABCC8, AKIRIN1, ARMC1, BTRC, CASP8, DTX4, FERMT1, HDAC9, LRR1, MKNK2, MYO10, NOSIP, PGPEP1, PIK3CD, SMIM23, SRPRB, TM2D1, UBE2S, XPR1

Column: ADVS-8-2101458-s008.xlsx-S_Table_8_2_TCGA_cell_death-Unnamed_272
Caption: Supporting Table 8.2  Click here for additional data file
Genes (19): AKR1E2, C19orf47, CENPU, DNAJC3, EEA1, FBN1, KIF4B, MAP4K5, MIA, OBSL1, PIK3R1, RESP18, RPH3AL, SMC6, SOCS3, SORBS1, STXBP3, TRIM52, ZNF688

Column: ADVS-8-2101458-s008.xlsx-S_Table_8_2_TCGA_cell_death-Unnamed_273
Caption: Supporting Table 8.2  Click here for additional data file
Genes (19): CIRSR, DNAJC13, ERG28, GNG11, GRB2, INSIG1, MYC, NLRC5, P4HA1, PDGFA, PEX12, PIK3R2, PPP1CA, PUS3, RAD1, RALGAPB, RRAS2, SUPT4H1, UBE2L6

Column: ADVS-8-2101458-s008.xlsx-S_Table_8_2_TCGA_cell_death-Unnamed_274
Caption: Supporting Table 8.2  Click here for additional data file
Genes (19): ANGPT4, CASP9, CEP85L, CREG1, DUSP23, EIF4E2, ELN, IL6, INSR, ITSN1, MYL12B, PHB1, PLCG1, PRKCI, PRP4K, RAPGEF1, SGF29, VCL, ZBTB25

Column: ADVS-8-2101458-s008.xlsx-S_Table_8_2_TCGA_cell_death-Unnamed_275
Caption: Supporting Table 8.2  Click here for additional data file
Genes (18): ADGRA2, ATP2B1, BOLA1, CD2AP, CD44, CENPU, COA3, DHODH, FSCN1, HLA-DRB1, IL1R1, IRF9, MSANTD3, PLCG2, PYCARD, RNF135, VASN, ZC3HAV1

Column: ADVS-8-2101458-s008.xlsx-S_Table_8_2_TCGA_cell_death-Unnamed_276
Caption: Supporting Table 8.2  Click here for additional data file
Genes (18): AFF4, ARAP2, CASP10, CELF1, CHCHD3, CTSA, DUSP28, FXR1, GEMIN2, GSDMD, ISOC2, KRT5, LIG1, MED22, NUP155, TBK1, TRIM11, WDR89

Column: ADVS-8-2101458-s008.xlsx-S_Table_8_2_TCGA_cell_death-Unnamed_277
Caption: Supporting Table 8.2  Click here for additional data file
Genes (17): B3GALNT1, CASP8, CASQ2, CD274, CLIP2, HDIP1, HEXIM1, IKBKG, ISG15, PIGM, PIGN, SAE1, SATB2, SLC35F4, TFRC, THTPA, UBE2R2

Column: ADVS-8-2101458-s008.xlsx-S_Table_8_2_TCGA_cell_death-Unnamed_278
Caption: Supporting Table 8.2  Click here for additional data file
Genes (19): CES1, CFLAR, CHRNA6, CLEC16A, CNTFR, DET1, IFNAR2, JUP, LSM5, NID2, NMU, NRF1, NUP93, RACGAP1, RIPK1, SLC39A4, TXNDC16, ZDHHC11, ZNF394

Column: ADVS-8-2101458-s008.xlsx-S_Table_8_2_TCGA_cell_death-Unnamed_279
Caption: Supporting Table 8.2  Click here for additional data file
Genes (18): ARFGEF1, ATP6AP1, C16orf95, EIF4A3, ELF5, IL24, JPH1, MAT2A, NOTCH1, PDIA3, PPAT, PPP2CA, PTK2, RASA2, RIPK2, TRIM3, WNT5A, WWC1

Column: ADVS-8-2101458-s008.xlsx-S_Table_8_2_TCGA_cell_death-Unnamed_280
Caption: Supporting Table 8.2  Click here for additional data file
Genes (19): CD48, DNAJB6, FADD, FANCL, GSK3A, NAGA, NUP58, OR51B6, PPP2CB, SON, TBC1D2B, TFG, TRIM23, TWF1, USP38, WASHC3, YIPF4, ZCCHC8, ZNF473

Column: ADVS-8-2101458-s008.xlsx-S_Table_8_2_TCGA_cell_death-Unnamed_281
Caption: Supporting Table 8.2  Click here for additional data file
Genes (19): BLNK, CAPZA2, CDK1, DBF4, FAM43A, HSPBAP1, IFT27, PARP12, PAX5, PPID, SEC61A2, SPTLC2, TAX1BP1, THBS2, TJP3, TRAK1, TRIM25, WASHC5, ZNF232

Column: ADVS-8-2101458-s008.xlsx-S_Table_8_2_TCGA_cell_death-Unnamed_282
Caption: Supporting Table 8.2  Click here for additional data file
Genes (17): BLTP2, CLASRP, CLPB, CXCL1, GAB2, GIMAP4, GPATCH8, ICOS, LRRC14, MEGF9, MITD1, MRPL57, NUDT12, PPP2R1A, PSTPIP1, RBM34, TMEM53

Column: ADVS-8-2101458-s008.xlsx-S_Table_8_2_TCGA_cell_death-Unnamed_283
Caption: Supporting Table 8.2  Click here for additional data file
Genes (18): ACTRT3, ANAPC2, ARIH1, ATG12, DEK, DOK4, HCFC1, LDLR, MAPKAPK2, PLSCR1, POM121, RNF220, SETDB1, SNIP1, TLR1, UNC5CL, WWC1, ZFP36

Column: ADVS-8-2101458-s008.xlsx-S_Table_8_2_TCGA_cell_death-Unnamed_284
Caption: Supporting Table 8.2  Click here for additional data file
Genes (17): APPL1, CCND3, CD4, DCHS1, FANCI, FNBP4, GJB3, HAPSTR1, HSPB1, IER5, MYC, NTSR1, NUDT6, NUP153, PPP2R1B, SEC61A1, SYF2

Column: ADVS-8-2101458-s008.xlsx-S_Table_8_2_TCGA_cell_death-Unnamed_285
Caption: Supporting Table 8.2  Click here for additional data file
Genes (18): ADAMTS5, ANAPC4, ATG3, CASP7, CDK9, COL27A1, COPZ2, IKBKB, LRRC15, MYO6, ORMDL1, PSRC1, RBX1, SNN, TUSC2, UBA6, UBE2L6, ZNF219

Column: ADVS-8-2101458-s008.xlsx-S_Table_8_2_TCGA_cell_death-Unnamed_286
Caption: Supporting Table 8.2  Click here for additional data file
Genes (17): ARX, BIRC5, BNIP3L, CBX3, CD302, EIF2B2, KDM5D, MED13L, PIK3R1, PLAT, PPP2R5A, RAB4A, RPS6KA5, SFSWAP, SH3KBP1, STEAP1, TCIM

Column: ADVS-8-2101458-s008.xlsx-S_Table_8_2_TCGA_cell_death-Unnamed_287
Caption: Supporting Table 8.2  Click here for additional data file
Genes (17): CDCA3, EIF1, FSTL1, GOLGB1, HCK, IFI27, KIF3B, LASP1, MAPKAPK2, MLLT10, NCAPH, PITPNC1, PPP2R5B, SHD, TRIM21, YPEL5, ZNF281

Column: ADVS-8-2101458-s008.xlsx-S_Table_8_2_TCGA_cell_death-Unnamed_288
Caption: Supporting Table 8.2  Click here for additional data file
Genes (17): ACTR2, AK1, AKAP11, ANAPC10, CBLN2, CD14, CFH, CNOT1, ERO1A, FXR1, KHDRBS1, LAMB3, NUP210, PPP2R5C, SNAP23, STK11IP, UBE2V2

Column: ADVS-8-2101458-s008.xlsx-S_Table_8_2_TCGA_cell_death-Unnamed_289
Caption: Supporting Table 8.2  Click here for additional data file
Genes (17): AIM2, CCDC22, CUL4A, DMXL2, FAM89B, GALNT14, GRIK2, HGF, HSPA12A, IFI44, PPARD, PPP2R5D, PUM3, RREB1, SLC9A8, ST3GAL6, ZFP14

Column: ADVS-8-2101458-s008.xlsx-S_Table_8_2_TCGA_cell_death-Unnamed_290
Caption: Supporting Table 8.2  Click here for additional data file
Genes (17): ASIP, CTDP1, CTPS1, ENO2, FLNC, KLF16, LY86, MAK16, PCNT, PHACTR1, PIK3R4, PKD1, SLC30A1, SNRPE, UBE2W, ZFAND3, ZNF107

Column: ADVS-8-2101458-s008.xlsx-S_Table_8_2_TCGA_cell_death-Unnamed_291
Caption: Supporting Table 8.2  Click here for additional data file
Genes (17): ATG5, BET1L, CALM3, CLXN, COL8A2, DZIP1, HAP1, ICAM3, LXN, MCCC2, PPP2R5E, PRKCD, RNF44, RNMT, SASS6, TTC5, UBE2K

Column: ADVS-8-2101458-s008.xlsx-S_Table_8_2_TCGA_cell_death-Unnamed_292
Caption: Supporting Table 8.2  Click here for additional data file
Genes (16): DIMT1, EML3, FBXW7, GPR108, HLA-A, HTATSF1, IPO13, ISG15, ITPR2, KIN, KPNA3, KRIT1, PHF19, PSMD14, TRIOBP, ZFTRAF1

Column: ADVS-8-2101458-s008.xlsx-S_Table_8_2_TCGA_cell_death-Unnamed_293
Caption: Supporting Table 8.2  Click here for additional data file
Genes (17): AMOTL2, ARHGAP5, C3orf62, CDH1, CMAS, COL17A1, DUSP1, HLA-B, HSPA8, IKBKE, MEF2C, NDE1, PIM2, PLXNA3, STAT2, TMCC2, TRIM36

Column: ADVS-8-2101458-s008.xlsx-S_Table_8_2_TCGA_cell_death-Unnamed_294
Caption: Supporting Table 8.2  Click here for additional data file
Genes (17): CDK1, DNAAF2, DNAJC18, EHMT2, ETV4, FAM13A, FSAF1, GCLM, GLB1, HLA-C, KLRC2, LSM6, PPP2R3A, RETREG3, SIL1, UBE2Q1, WDR90

Column: ADVS-8-2101458-s008.xlsx-S_Table_8_2_TCGA_cell_death-Unnamed_295
Caption: Supporting Table 8.2  Click here for additional data file
Genes (16): ARFGEF1, ATRX, CENPT, DHX29, DTYMK, FA2H, HLA-DMA, KERA, NOAZFP, PRKACA, PSMG1, RHBG, RPS6KA5, SIDT2, TENT5A, TMT1A

Column: ADVS-8-2101458-s008.xlsx-S_Table_8_2_TCGA_cell_death-Unnamed_296
Caption: Supporting Table 8.2  Click here for additional data file
Genes (15): BLOC1S1, EXOC3L4, FRMD6, GCC2, GPR137B, HLA-DMB, IFITM1, KHK, NPR2, PARP2, PLPP3, PRKACB, RPLP0, TOR3A, TWF2

Column: ADVS-8-2101458-s008.xlsx-S_Table_8_2_TCGA_cell_death-Unnamed_297
Caption: Supporting Table 8.2  Click here for additional data file
Genes (14): ASAH1, CD274, DYRK2, EXOSC1, GAMT, HLA-DOA, KCTD14, MRPL18, NAAA, NMI, PRKACG, PRKD3, SLC3A2, SMIM11

Column: ADVS-8-2101458-s008.xlsx-S_Table_8_2_TCGA_cell_death-Unnamed_298
Caption: Supporting Table 8.2  Click here for additional data file
Genes (15): AMOTL2, C9orf85, COL11A2, ENAH, FABP4, GOLIM4, H2BC15, HLA-DOB, HNRNPA1, NPTX1, PAQR4, PEX7, PSMD10, RMND1, RND3

Column: ADVS-8-2101458-s008.xlsx-S_Table_8_2_TCGA_cell_death-Unnamed_299
Caption: Supporting Table 8.2  Click here for additional data file
Genes (14): ARSB, CLK3, COL2A1, DDX39A, HLA-DPA1, KCNMB2, LDAF1, MAN1A1, ORMDL1, PHYHD1, PIMREG, PRKCB, PTEN, THUMPD2

Column: ADVS-8-2101458-s008.xlsx-S_Table_8_2_TCGA_cell_death-Unnamed_300
Caption: Supporting Table 8.2  Click here for additional data file
Genes (15): ARHGDIB, BICC1, CEBPZ, DHX58, DNAJC16, ENPP2, HLA-DPB1, HTATIP2, PAG1, PIPOX, RHOT2, RIT1, RRS1, SERP2, UNC80

Column: ADVS-8-2101458-s008.xlsx-S_Table_8_2_TCGA_cell_death-Unnamed_301
Caption: Supporting Table 8.2  Click here for additional data file
Genes (15): CCDC85B, CZIB, DYSF, ENAH, GNA15, GOLPH3L, HLA-DQA1, MAP3K1, NME4, PDE7A, PRKCQ, PTCRA, RAI14, SV2A, TMEM123

Column: ADVS-8-2101458-s008.xlsx-S_Table_8_2_TCGA_cell_death-Unnamed_302
Caption: Supporting Table 8.2  Click here for additional data file
Genes (14): AHNAK, ARHGAP29, CNPY2, H3-3A, HLA-DQA2, MAPK6, NPAS1, OSBPL6, PPP1R15A, PRKG1, PSMA1, RGS19, SHOC2, SPHK2

Column: ADVS-8-2101458-s008.xlsx-S_Table_8_2_TCGA_cell_death-Unnamed_303
Caption: Supporting Table 8.2  Click here for additional data file
Genes (14): CDK5R1, CHODL, CHST14, COPZ2, FSTL1, HLA-DRB1, HYAL1, KLC1, KLHL9, PSMB9, RBM38, SENP6, UBE2H, ZNF133

Column: ADVS-8-2101458-s008.xlsx-S_Table_8_2_TCGA_cell_death-Unnamed_304
Caption: Supporting Table 8.2  Click here for additional data file
Genes (14): ARID1A, ATM, CCN5, CRTAM, HLA-DRB3, IREB2, MRPL33, MYL12A, SERPINB2, SLFN12, VWF, WDR5B, ZBTB49, ZNF703

Column: ADVS-8-2101458-s008.xlsx-S_Table_8_2_TCGA_cell_death-Unnamed_305
Caption: Supporting Table 8.2  Click here for additional data file
Genes (14): ARHGAP10, FOXK2, GGTA1, HLA-DRB5, HNF1B, LGMN, MGAT2, MVK, PPP1R13B, SDC2, SLC38A7, TRAFD1, UBA3, YPEL1

Column: ADVS-8-2101458-s008.xlsx-S_Table_8_2_TCGA_cell_death-Unnamed_306
Caption: Supporting Table 8.2  Click here for additional data file
Genes (14): AP1S2, B2M, CHD2, CISH, GPATCH8, HLA-F, KDM4B, MAP2K4, MAPK6, MAX, MND1, SCAMP5, SLC26A2, TRPT1

Column: ADVS-8-2101458-s008.xlsx-S_Table_8_2_TCGA_cell_death-Unnamed_307
Caption: Supporting Table 8.2  Click here for additional data file
Genes (14): CXCL16, DBR1, EIF3J, FZD5, HLA-G, N4BP1, PON2, PRICKLE2, PSMA1, RBM47, RTRAF, SCAMP4, STX3, TSHB

Column: ADVS-8-2101458-s008.xlsx-S_Table_8_2_TCGA_cell_death-Unnamed_308
Caption: Supporting Table 8.2  Click here for additional data file
Genes (14): ADNP2, CD69, CEBPG, CETN3, DCC, HMGB1, MED25, PGM2, PSMA2, RAD51C, RCN1, SKAP2, WDR64, XAB2

Column: ADVS-8-2101458-s008.xlsx-S_Table_8_2_TCGA_cell_death-Unnamed_309
Caption: Supporting Table 8.2  Click here for additional data file
Genes (14): ABI2, ADD2, CSTF2T, CSTF3, DDX60, HYI, KLF13, L3HYPDH, NR4A1, PPIF, PSMA3, SRPX, VAX2, VPS13C

Column: ADVS-8-2101458-s008.xlsx-S_Table_8_2_TCGA_cell_death-Unnamed_310
Caption: Supporting Table 8.2  Click here for additional data file
Genes (14): CISD3, EFNB1, EIF4E3, EXOSC7, MAD2L2, NCOR1, NFIC, NLRP2, NMI, NSMAF, OR2S2, PSMA4, SLC25A22, TOP2A

Column: ADVS-8-2101458-s008.xlsx-S_Table_8_2_TCGA_cell_death-Unnamed_311
Caption: Supporting Table 8.2  Click here for additional data file
Genes (14): ABHD18, CXCL1, EFEMP1, FOSB, GPR12, HOXB3, HRAS, PSMA5, SURF4, TTBK2, TXNDC16, UBL4A, UCK2, VLDLR

Column: ADVS-8-2101458-s008.xlsx-S_Table_8_2_TCGA_cell_death-Unnamed_312
Caption: Supporting Table 8.2  Click here for additional data file
Genes (14): APBA2, BIRC2, CREBBP, GALC, GALT, GIPC2, INHBB, NUSAP1, POLR3F, PSMA6, PSMD12, REEP6, SEC16B, TMEM248

Column: ADVS-8-2101458-s008.xlsx-S_Table_8_2_TCGA_cell_death-Unnamed_313
Caption: Supporting Table 8.2  Click here for additional data file
Genes (14): ALDH2, ARL14EP, ATP6V1B2, BIRC3, IFI6, INCA1, OXSM, PARVA, PDSS1, PSMA7, RNF216, TEX14, THAP4, UTRN

Column: ADVS-8-2101458-s008.xlsx-S_Table_8_2_TCGA_cell_death-Unnamed_314
Caption: Supporting Table 8.2  Click here for additional data file
Genes (14): ADRB2, APP, ATXN3, CACNA1D, CUL2, EIF5A2, HSPA5, PIK3C3, PRXL2C, PSMB1, SLC39A4, SLC39A7, STX17, TEF

Column: ADVS-8-2101458-s008.xlsx-S_Table_8_2_TCGA_cell_death-Unnamed_315
Caption: Supporting Table 8.2  Click here for additional data file
Genes (13): CCNE1, HSP90AB1, LRG1, LRP1, MAP3K2, OSER1, PADI2, PNISR, PSMB2, RAD54B, SDC3, TGFBRAP1, VAMP2

Column: ADVS-8-2101458-s008.xlsx-S_Table_8_2_TCGA_cell_death-Unnamed_316
Caption: Supporting Table 8.2  Click here for additional data file
Genes (14): ALDH1B1, CXCL10, GPATCH2, ICAM1, LPCAT1, MORC3, PSMB3, SDC1, SQSTM1, TASOR2, TMEM106B, TUG1, USP1, ZFYVE26

Column: ADVS-8-2101458-s008.xlsx-S_Table_8_2_TCGA_cell_death-Unnamed_317
Caption: Supporting Table 8.2  Click here for additional data file
Genes (14): ABHD5, APOBEC1, DNAJC24, DNAJC27, DPY30, EXO1, FBXO6, ICAM2, PDCL, PSMB4, RHOBTB1, SERPINE2, SPMIP4, ZNF44

Column: ADVS-8-2101458-s008.xlsx-S_Table_8_2_TCGA_cell_death-Unnamed_318
Caption: Supporting Table 8.2  Click here for additional data file
Genes (14): ADAT2, ATP5MC1, CUL4A, HCN3, HMGB1, ICAM3, MAP4, MCM10, PSMB5, PTPN1, PWP1, RND3, SDHAF1, SIRT7

Column: ADVS-8-2101458-s008.xlsx-S_Table_8_2_TCGA_cell_death-Unnamed_319
Caption: Supporting Table 8.2  Click here for additional data file
Genes (14): CDC40, CRYZL1, F2RL1, FCER2, GRIN3B, ICAM4, MORN5, NUP93, PMM1, PSMB6, TDRD7, TRIM24, UGGT2, UROS

Column: ADVS-8-2101458-s008.xlsx-S_Table_8_2_TCGA_cell_death-Unnamed_320
Caption: Supporting Table 8.2  Click here for additional data file
Genes (14): CDHR4, GKN1, IFIT5, IFT74, IRF8, KITLG, MATR3, NCOA6, NFYA, PRRC1, PSMB7, RGN, UCMA, ZBTB6

Column: ADVS-8-2101458-s008.xlsx-S_Table_8_2_TCGA_cell_death-Unnamed_321
Caption: Supporting Table 8.2  Click here for additional data file
Genes (14): ACOX2, CFI, ENPP4, GCA, GRHL1, GTF2H2, LIMS1, MED22, NXF1, PSMB8, SLC1A1, SOCS6, WSB2, YJU2B

Column: ADVS-8-2101458-s008.xlsx-S_Table_8_2_TCGA_cell_death-Unnamed_322
Caption: Supporting Table 8.2  Click here for additional data file
Genes (13): ATP6V1B2, CCN5, CNIH3, DBF4, GSDME, HERC4, HRH3, IFI27, MANSC1, PICALM, PPP1R15B, PSMB9, SNAPC1

Column: ADVS-8-2101458-s008.xlsx-S_Table_8_2_TCGA_cell_death-Unnamed_323
Caption: Supporting Table 8.2  Click here for additional data file
Genes (14): ABHD14A, CEP43, FGFR4, GRIA3, IFI35, IST1, MPLKIP, MYO9B, PDXDC1, PSMB10, RAD1, RAD18, SOCS2, ST3GAL1

Column: ADVS-8-2101458-s008.xlsx-S_Table_8_2_TCGA_cell_death-Unnamed_324
Caption: Supporting Table 8.2  Click here for additional data file
Genes (14): EYA4, GDF15, HIKESHI, IFIT2, KIF15, KNDC1, PDE1B, PPCDC, RECK, SEMA4A, TRAPPC2, VPS26A, ZNF112, ZNF394

Column: ADVS-8-2101458-s008.xlsx-S_Table_8_2_TCGA_cell_death-Unnamed_325
Caption: Supporting Table 8.2  Click here for additional data file
Genes (13): AGAP1, ASAP1, CAPN1, CDKL3, HIPK2, HOXB9, IFIT1, INF2, MTMR1, PSMC1, SMPD4, ZNF250, ZNF264

Column: ADVS-8-2101458-s008.xlsx-S_Table_8_2_TCGA_cell_death-Unnamed_326
Caption: Supporting Table 8.2  Click here for additional data file
Genes (14): ACBD3, C6orf120, CDC27, CRADD, ECEL1, FOSL1, GHR, IARS1, IFIT3, PSMC2, RNF128, STX4, TULP3, UBFD1

Column: ADVS-8-2101458-s008.xlsx-S_Table_8_2_TCGA_cell_death-Unnamed_327
Caption: Supporting Table 8.2  Click here for additional data file
Genes (14): BACH1, CELSR2, CRABP2, DGAT1, GTF2IRD2, IFNA1, MTCH1, PCBP4, PKP4, PRELID2, PSMC3, RNF13, TOR1AIP1, ZNF44

Column: ADVS-8-2101458-s008.xlsx-S_Table_8_2_TCGA_cell_death-Unnamed_328
Caption: Supporting Table 8.2  Click here for additional data file
Genes (14): CCDC124, CHCHD3, COL18A1, DPM2, FLII, GAL3ST1, IFNA2, LGALS8, PGGT1B, PSMC4, RECQL, SEMA5A, SRSF6, TCF20

Column: ADVS-8-2101458-s008.xlsx-S_Table_8_2_TCGA_cell_death-Unnamed_329
Caption: Supporting Table 8.2  Click here for additional data file
Genes (14): AHR, ECT2L, ERI2, HSD17B11, IFNA4, NSMF, PDGFRL, PEX13, PPIA, PSMC5, SURF6, TRAF2, TRIM14, UGT1A6

Column: ADVS-8-2101458-s008.xlsx-S_Table_8_2_TCGA_cell_death-Unnamed_330
Caption: Supporting Table 8.2  Click here for additional data file
Genes (13): AHSA1, ATXN7, BCL6, CCNG1, CDKN2C, EDNRA, IFNA5, ITGB1, MYH10, PNN, PSMC6, SEC22A, TPM4

Column: ADVS-8-2101458-s008.xlsx-S_Table_8_2_TCGA_cell_death-Unnamed_331
Caption: Supporting Table 8.2  Click here for additional data file
Genes (13): CEL, HOATZ, IFNA6, MYB, NAAA, NEIL1, PPIF, PSMD1, RACGAP1, RPSA, SKIC3, STAC2, TRIB1

Column: ADVS-8-2101458-s008.xlsx-S_Table_8_2_TCGA_cell_death-Unnamed_332
Caption: Supporting Table 8.2  Click here for additional data file
Genes (13): ATG9B, CASP4, CSF1, GABRA2, IFNA7, LRRIQ4, PDK2, PSMD2, PUM1, TCEAL3, WAC, ZBTB18, ZNF296

Column: ADVS-8-2101458-s008.xlsx-S_Table_8_2_TCGA_cell_death-Unnamed_333
Caption: Supporting Table 8.2  Click here for additional data file
Genes (12): C1orf216, FERRY3, FRS2, GALT, GREM1, HSPA1B, IFNA8, LAPTM4B, PSMD3, REX1BD, RLIM, SGSM3

Column: ADVS-8-2101458-s008.xlsx-S_Table_8_2_TCGA_cell_death-Unnamed_334
Caption: Supporting Table 8.2  Click here for additional data file
Genes (12): DCUN1D1, DDX19A, FANCF, GSN, IFNA10, MID2, OSBPL2, PSMD4, RAB2A, RTP4, SERPINE1, WDR1

Column: ADVS-8-2101458-s008.xlsx-S_Table_8_2_TCGA_cell_death-Unnamed_335
Caption: Supporting Table 8.2  Click here for additional data file
Genes (12): ARC, CCN4, COL12A1, CRISPLD2, EFEMP2, IFI44, IFNA14, IP6K1, PAM16, PSMD5, SERINC3, XRCC4

Column: ADVS-8-2101458-s008.xlsx-S_Table_8_2_TCGA_cell_death-Unnamed_336
Caption: Supporting Table 8.2  Click here for additional data file
Genes (12): COPS2, DDR1, EXTL2, IFNA16, NID1, PSMD7, RPL18, SEMA7A, SLC45A3, STAM2, USP18, WDR4

Column: ADVS-8-2101458-s008.xlsx-S_Table_8_2_TCGA_cell_death-Unnamed_337
Caption: Supporting Table 8.2  Click here for additional data file
Genes (12): ACACB, BASP1, CD55, CRLF2, ELOVL4, IFNA17, ITGA5, MAFK, NRXN1, PPP2R2D, PSMD8, TAOK3

Column: ADVS-8-2101458-s008.xlsx-S_Table_8_2_TCGA_cell_death-Unnamed_338
Caption: Supporting Table 8.2  Click here for additional data file
Genes (12): AVPI1, DBT, HPGD, IFNA21, LYRM2, MGST2, PCOLCE, PDHA1, PSMD9, RELB, RPF2, TMEM167A

Column: ADVS-8-2101458-s008.xlsx-S_Table_8_2_TCGA_cell_death-Unnamed_339
Caption: Supporting Table 8.2  Click here for additional data file
Genes (11): FANCA, IFNAR1, KDM5B, PHLDB2, PRR5L, SH2D4B, SMURF1, SPOP, XBP1, ZMAT3, ZNF302

Column: ADVS-8-2101458-s008.xlsx-S_Table_8_2_TCGA_cell_death-Unnamed_340
Caption: Supporting Table 8.2  Click here for additional data file
Genes (12): AURKA, CHMP3, DIAPH3, H2BC12L, IFNAR2, IL13RA2, MAP3K1, PROCR, PSMD10, PTPRS, RAI14, YPEL1

Column: ADVS-8-2101458-s008.xlsx-S_Table_8_2_TCGA_cell_death-Unnamed_341
Caption: Supporting Table 8.2  Click here for additional data file
Genes (11): CCNF, CIP2A, DDX19B, HERPUD2, IFNB1, IRGM, NNT, NRGN, PCCB, PSMD11, UBR2

Column: ADVS-8-2101458-s008.xlsx-S_Table_8_2_TCGA_cell_death-Unnamed_342
Caption: Supporting Table 8.2  Click here for additional data file
Genes (12): ALPL, COL11A1, DEAF1, IFNG, IVL, PRG2, PSMD12, SHISA2, TMCC1, TMEM176B, TRIM34, ZNF654

Column: ADVS-8-2101458-s008.xlsx-S_Table_8_2_TCGA_cell_death-Unnamed_343
Caption: Supporting Table 8.2  Click here for additional data file
Genes (12): AEBP1, AICDA, AMMECR1L, BTG1, IFNGR1, IVD, LOX, NOX4, PEX1, PSMD13, PTPRD, ZNF22

Column: ADVS-8-2101458-s008.xlsx-S_Table_8_2_TCGA_cell_death-Unnamed_344
Caption: Supporting Table 8.2  Click here for additional data file
Genes (12): BAD, CECR2, ELK1, FEZ1, HSPE1, IFNGR2, IPO5, MYLIP, SAP30BP, SLFN12, TOM1, TTC14

Column: ADVS-8-2101458-s008.xlsx-S_Table_8_2_TCGA_cell_death-Unnamed_345
Caption: Supporting Table 8.2  Click here for additional data file
Genes (11): ACVR2B, B4GALT6, CAB39, DNAJC8, EHD2, IQGAP3, NR1I2, NUP43, PSME1, PUM1, SLC9A1

Column: ADVS-8-2101458-s008.xlsx-S_Table_8_2_TCGA_cell_death-Unnamed_346
Caption: Supporting Table 8.2  Click here for additional data file
Genes (11): APP, AQP1, ARR3, CALU, FXYD2, MX1, PIK3C2A, PSME2, PTEN, RIDA, TPD52

Column: ADVS-8-2101458-s008.xlsx-S_Table_8_2_TCGA_cell_death-Unnamed_347
Caption: Supporting Table 8.2  Click here for additional data file
Genes (11): CCRL2, CYSRT1, FOXB2, HPCA, LIG4, PTEN, RBMS1, RNFT2, TICAM2, TRAM1, UBE2D1

Column: ADVS-8-2101458-s008.xlsx-S_Table_8_2_TCGA_cell_death-Unnamed_348
Caption: Supporting Table 8.2  Click here for additional data file
Genes (12): CENPH, CHPF2, COA1, CRB3, ENC1, IKBKB, KLF5, PITPNC1, SOX11, TRIB3, USP36, VAMP5

Column: ADVS-8-2101458-s008.xlsx-S_Table_8_2_TCGA_cell_death-Unnamed_349
Caption: Supporting Table 8.2  Click here for additional data file
Genes (11): APOM, COL6A3, DUT, IL1A, KDF1, KDM6B, OLFM1, PAFAH1B2, PTPN6, RNF125, TMED5

Column: ADVS-8-2101458-s008.xlsx-S_Table_8_2_TCGA_cell_death-Unnamed_350
Caption: Supporting Table 8.2  Click here for additional data file
Genes (12): ABHD5, ARPC1B, B3GALT5, C11orf24, COL6A1, CST7, ERLIN1, GCHFR, GYS2, IL1B, PTPRC, ZNF140

Column: ADVS-8-2101458-s008.xlsx-S_Table_8_2_TCGA_cell_death-Unnamed_351
Caption: Supporting Table 8.2  Click here for additional data file
Genes (12): APOA4, DYNLT2B, EBNA1BP2, FNTB, IL1R1, LDB3, MAP2K3, NAB2, PHKA2, PVR, REPS1, SLK

Column: ADVS-8-2101458-s008.xlsx-S_Table_8_2_TCGA_cell_death-Unnamed_352
Caption: Supporting Table 8.2  Click here for additional data file
Genes (12): CENATAC, HMBS, HSPA9, IL1RAP, MLYCD, NECTIN2, RRAGA, SLC6A4, TACC3, UCHL5, WIPF2, ZNF257

Column: ADVS-8-2101458-s008.xlsx-S_Table_8_2_TCGA_cell_death-Unnamed_353
Caption: Supporting Table 8.2  Click here for additional data file
Genes (12): BSCL2, CD55, CMTM6, EXOSC5, IL1RN, KCTD12, LONP2, PPM1B, RAC1, RESF1, STAC, TDRD3

Column: ADVS-8-2101458-s008.xlsx-S_Table_8_2_TCGA_cell_death-Unnamed_354
Caption: Supporting Table 8.2  Click here for additional data file
Genes (12): ADAM15, AKAP8L, BDH1, BORCS5, CHCHD10, DEPDC7, IL2, LRIG1, RAF1, TUT7, UBL3, ZNF32

Column: ADVS-8-2101458-s008.xlsx-S_Table_8_2_TCGA_cell_death-Unnamed_355
Caption: Supporting Table 8.2  Click here for additional data file
Genes (12): CARD19, CNN1, EML4, GSTO2, HBEGF, HSPA14, IL2RA, LRFN1, NRBF2, PBRM1, RAP1A, ZNF117

Column: ADVS-8-2101458-s008.xlsx-S_Table_8_2_TCGA_cell_death-Unnamed_356
Caption: Supporting Table 8.2  Click here for additional data file
Genes (11): AHI1, CALHM2, CLGN, COXFA4L3, FOXN2, IL2RB, LAMTOR2, PTHLH, RAP1B, RRAD, VANGL1

Column: ADVS-8-2101458-s008.xlsx-S_Table_8_2_TCGA_cell_death-Unnamed_357
Caption: Supporting Table 8.2  Click here for additional data file
Genes (12): ADAR, BNIP2, CIP2A, FMO5, GOLGA7, GTF2B, IL2RG, MLLT11, RAP1GAP, RETREG1, SIAE, WAPL

Column: ADVS-8-2101458-s008.xlsx-S_Table_8_2_TCGA_cell_death-Unnamed_358
Caption: Supporting Table 8.2  Click here for additional data file
Genes (12): GFPT1, IL3, NDRG4, ODF2L, REL, RHOB, RYR1, SNX14, TNS3, TRIP11, TTC9, ZNF503

Column: ADVS-8-2101458-s008.xlsx-S_Table_8_2_TCGA_cell_death-Unnamed_359
Caption: Supporting Table 8.2  Click here for additional data file
Genes (12): BPIFA1, C14orf119, CCL21, EPN2, GBP1, HLA-E, IL3RA, KIF11, MCM3AP, PJA2, PLXNB2, RELA

Column: ADVS-8-2101458-s008.xlsx-S_Table_8_2_TCGA_cell_death-Unnamed_360
Caption: Supporting Table 8.2  Click here for additional data file
Genes (12): CASP2, GRB10, IL15, IL5, MAK16, PXMP4, RAB2A, RNF4, RPL35, SFTPC, SHISAL1, STAG2

Column: ADVS-8-2101458-s008.xlsx-S_Table_8_2_TCGA_cell_death-Unnamed_361
Caption: Supporting Table 8.2  Click here for additional data file
Genes (12): CEP192, CFAP410, CIDEB, H2AC6, IL5RA, NR6A1, RANBP6, RNF6, TRMT1L, TUBB4B, UBE2B, ZNF185

Column: ADVS-8-2101458-s008.xlsx-S_Table_8_2_TCGA_cell_death-Unnamed_362
Caption: Supporting Table 8.2  Click here for additional data file
Genes (12): ATP2B4, DIS3, EMP2, IL6, MX2, PAGR1, RB1, RPS6KB2, SEZ6, SPC25, UPF3A, ZNF354B

Column: ADVS-8-2101458-s008.xlsx-S_Table_8_2_TCGA_cell_death-Unnamed_363
Caption: Supporting Table 8.2  Click here for additional data file
Genes (12): C1GALT1, CPAP, ENDOG, ERMAP, ERN1, IL6R, JADE1, KIF15, PCDHB11, PICK1, REM1, RPS27A

Column: ADVS-8-2101458-s008.xlsx-S_Table_8_2_TCGA_cell_death-Unnamed_364
Caption: Supporting Table 8.2  Click here for additional data file
Genes (12): CDKN1A, FAF2, GNG10, GPX7, IL6ST, ISG15, ITSN2, NTHL1, RNF123, SRGN, WIZ, ZNF207

Column: ADVS-8-2101458-s008.xlsx-S_Table_8_2_TCGA_cell_death-Unnamed_365
Caption: Supporting Table 8.2  Click here for additional data file
Genes (12): C5AR1, DPCD, DZIP3, IL7, KLF9, NUDT16L1, PLA2G4A, PPIL3, SCMH1, SERF1A, TUBB, UBE2O

Column: ADVS-8-2101458-s008.xlsx-S_Table_8_2_TCGA_cell_death-Unnamed_366
Caption: Supporting Table 8.2  Click here for additional data file
Genes (12): AXIN1, B3GAT3, CACNG4, CD8B, DAAM1, ICA1, IL7R, PDHB, RNASE3, SEC13, SKP1, USP47

Column: ADVS-8-2101458-s008.xlsx-S_Table_8_2_TCGA_cell_death-Unnamed_367
Caption: Supporting Table 8.2  Click here for additional data file
Genes (12): BLK, BRWD1, CDC27, DDX46, DOHH, EGF, GNPNAT1, IL18, LPIN2, NOCT, SMCO4, TIMP4

Column: ADVS-8-2101458-s008.xlsx-S_Table_8_2_TCGA_cell_death-Unnamed_368
Caption: Supporting Table 8.2  Click here for additional data file
Genes (11): EGLN2, HADH, ICE2, INPPL1, MS4A3, RPL29, SELL, SERINC1, SHQ1, SLC25A12, ZAP70

Column: ADVS-8-2101458-s008.xlsx-S_Table_8_2_TCGA_cell_death-Unnamed_369
Caption: Supporting Table 8.2  Click here for additional data file
Genes (10): ATF7IP, BLMH, CROT, GEMIN2, IRAK1, MTMR12, NHLRC2, PRLR, TMBIM6, UNC119B

Column: ADVS-8-2101458-s008.xlsx-S_Table_8_2_TCGA_cell_death-Unnamed_370
Caption: Supporting Table 8.2  Click here for additional data file
Genes (11): CCNL2, CHAC1, COL4A2, DPM1, IRAK2, NET1, PJA1, SFMBT1, SSBP2, TRIP4, ZNF146

Column: ADVS-8-2101458-s008.xlsx-S_Table_8_2_TCGA_cell_death-Unnamed_371
Caption: Supporting Table 8.2  Click here for additional data file
Genes (11): APMAP, CRELD1, EDEM1, IQGAP2, IRF1, MLST8, MYCBP, SRPX, STX3, TBP, ZNF426

Column: ADVS-8-2101458-s008.xlsx-S_Table_8_2_TCGA_cell_death-Unnamed_372
Caption: Supporting Table 8.2  Click here for additional data file
Genes (11): APOLD1, DPF3, IL1A, IRF2, MFAP5, NCOA1, PGP, RNF25, SNX10, TFRC, ZBTB7B

Column: ADVS-8-2101458-s008.xlsx-S_Table_8_2_TCGA_cell_death-Unnamed_373
Caption: Supporting Table 8.2  Click here for additional data file
Genes (11): ALG3, APBA2, BOC, CENPN, CTTNBP2, INTS3, IRF3, NSMCE1, PGM3, PHLDA2, SMAGP

Column: ADVS-8-2101458-s008.xlsx-S_Table_8_2_TCGA_cell_death-Unnamed_374
Caption: Supporting Table 8.2  Click here for additional data file
Genes (11): ANK3, HPD, IRF4, KIF22, MITF, PCGF5, PNP, TEAD3, TP53BP2, WEE1, ZDHHC4

Column: ADVS-8-2101458-s008.xlsx-S_Table_8_2_TCGA_cell_death-Unnamed_375
Caption: Supporting Table 8.2  Click here for additional data file
Genes (12): CAPG, FMO1, GSTO1, IRF5, NPDC1, NT5M, PYCR3, RIOX1, SH3GL2, USP25, ZNF43, ZSCAN31

Column: ADVS-8-2101458-s008.xlsx-S_Table_8_2_TCGA_cell_death-Unnamed_376
Caption: Supporting Table 8.2  Click here for additional data file
Genes (12): ABL2, ALOX12, CCDC80, CDC27, HEXIM2, IRF6, KNG1, NUF2, POGLUT1, SHC1, TIMELESS, TRIB3

Column: ADVS-8-2101458-s008.xlsx-S_Table_8_2_TCGA_cell_death-Unnamed_377
Caption: Supporting Table 8.2  Click here for additional data file
Genes (11): A1CF, ACOT9, ARL8B, DBT, HOXD13, IL6ST, IRF7, LMNB2, PAIP1, PDCD6IP, XBP1

Column: ADVS-8-2101458-s008.xlsx-S_Table_8_2_TCGA_cell_death-Unnamed_378
Caption: Supporting Table 8.2  Click here for additional data file
Genes (11): BTG1, IGFBP7, IRS1, LTB4R2, MRPL42, MYMK, NAT9, RAD54B, TMEM223, TOR1AIP1, WDR31

Column: ADVS-8-2101458-s008.xlsx-S_Table_8_2_TCGA_cell_death-Unnamed_379
Caption: Supporting Table 8.2  Click here for additional data file
Genes (11): ALDH2, ANAPC1, IDI1, ISG20, NCAN, PSPH, SPRY1, TACSTD2, YWHAZ, ZC3H12A, ZDHHC13

Column: ADVS-8-2101458-s008.xlsx-S_Table_8_2_TCGA_cell_death-Unnamed_380
Caption: Supporting Table 8.2  Click here for additional data file
Genes (12): BCAS2, BCL6, FAM32A, GADD45A, HLA-DPA1, IRF2, ITGAL, NECTIN3, PIK3R3, PPP1R1C, SMURF2, ZFP82

Column: ADVS-8-2101458-s008.xlsx-S_Table_8_2_TCGA_cell_death-Unnamed_381
Caption: Supporting Table 8.2  Click here for additional data file
Genes (11): ADAM22, ELAPOR1, GPATCH3, HHEX, INTS6, ITGAV, KRR1, NAB2, RPAP1, RRAS2, TP53
